Paper: PMC11502881
Source: Rummagene, which extracts columns of genes from supplementary tables. Genes are given as human symbols even where the study used another organism, and not in the table's order.

Column: 41467_2024_53629_MOESM7_ESM.xlsx-Table_S4-Unnamed_1
Genes (76): OTUD1, CYP27B1, PPP1R15A, MT2A, DUSP1, MT1X, ADAM8, DDIT4, FCRLB, PNRC1, ETS2, PILRA, MT1F, NFKBID, CLCF1, CCDC71L, CDKN1A, TNFAIP3, CATSPERZ, BCL6, SASH3, TNFSF14, PHLDA1, IER3, B9D2, CDC42EP2, MOB3A, TRIP10, TRAF1, EVI2A, GBP5, MMP19, ATG9A, SLC2A3, NFKBIA, MAP2K3, SOCS3, GPR132, CSRNP1, SERPINB9, VMO1, TNFRSF1B, CDKN2D, UCN2, TOB1, AP5B1, CHST2, ICAM1, TNFSF9, SLC6A6, SLC11A1, PNP, BHLHE40, TNIP1, DNAJB5, CD93, CXCL5, RHBDF2, NFKB2, MT1G, ROM1, IL23A, HBEGF, FOSL2, RAC2, SMIM3, MYCL, MARCKS, ORMDL2, PPP1R3G, PTGS2, CCL3, ZC3H12A, GPR84, CD300LB, ANKRD37
